Paper: PMC11917035
Source: Rummagene, which extracts columns of genes from supplementary tables. Genes are given as human symbols even where the study used another organism, and not in the table's order.

Column: 12884_2025_Article_7420.nxml-Table_4-Gene; 12884_2025_7420_MOESM1_ESM.docx-1-Gene; 12884_2025_7420_MOESM1_ESM.docx-2-Gene
Genes (5): CYP2C19, CYP2C9, UGT1A7, UGT2B15, UGT2B7
